Paper: PMC9357630
Gene lists read by software from the paper's tables and supplementary files (Rummagene). Names were converted to human gene symbols, whatever the organism studied; row order is not kept.

Column: CAS-113-2849-s004.xlsx-Sheet1-Table_S1_The_panel_for_cfDNA_detection
Caption: personalized panel containing 42 genes was customized to detect germline and somatic mutations (Table **S1**)  Table S1  Click here for additional data file
Genes (6): ABRAXAS1, MET, NF1, PMS2, ATM, BRIP1

Column: CAS-113-2849-s004.xlsx-Sheet1-Unnamed_1
Caption: personalized panel containing 42 genes was customized to detect germline and somatic mutations (Table **S1**)  Table S1  Click here for additional data file
Genes (7): POLE, FANCA, EMSY, ATR, RAF1, NRAS, MLH1

Column: CAS-113-2849-s004.xlsx-Sheet1-Unnamed_2
Caption: personalized panel containing 42 genes was customized to detect germline and somatic mutations (Table **S1**)  Table S1  Click here for additional data file
Genes (7): CHEK1, MRE11, RBBP8, BARD1, FANCI, PARP1, RAD50

Column: CAS-113-2849-s004.xlsx-Sheet1-Unnamed_3
Caption: personalized panel containing 42 genes was customized to detect germline and somatic mutations (Table **S1**)  Table S1  Click here for additional data file
Genes (7): RAD51B, MSH2, HRAS, CHEK2, PDGFRA, BRAF, TP53

Column: CAS-113-2849-s004.xlsx-Sheet1-Unnamed_4
Caption: personalized panel containing 42 genes was customized to detect germline and somatic mutations (Table **S1**)  Table S1  Click here for additional data file
Genes (7): TP53BP1, BRCA1, MSH6, EGFR, KRAS, PIK3CA, RAD51C

Column: CAS-113-2849-s004.xlsx-Sheet1-Unnamed_5
Caption: personalized panel containing 42 genes was customized to detect germline and somatic mutations (Table **S1**)  Table S1  Click here for additional data file
Genes (6): VEGFA, ERBB2, NBN, RAD51D, MAP2K1, BRCA2
